Paper: PMC7565463
Gene lists read by software from the paper's tables and supplementary files (Rummagene). Names were converted to human gene symbols, whatever the organism studied; row order is not kept.

Column: biology-09-00251-s001.xlsx-Supplementary_Table_2-Gene
Caption: Click here for additional data file
Genes (878): ABCA1, ABCB1, ABCC1, ABL1, ACLY, ACTG1, ACVR1, ADAM12, ADAM17, ADAM9, ADAMTS9, ADGRE5, ADM, AHR, AKAP12, AKT1, AKT2, AKT3, ALCAM, ALDH5A1, ANGPTL4, ANKRD46, ANP32A, APAF1, APOE, APP, AQP4, ARG2, ARHGDIA, ARID3A, ARL4C, ARNT, ARPC5, ARTN, ASCL1, ATF1, ATG12, ATG2B, ATG4D, ATG5, ATG9A, ATM, ATP2A2, ATP5F1B, ATXN1, AURKA, AURKB, AVEN, AXIN2, BACE1, BAG3, BASP1, BAX, BCL10, BCL11A, BCL2, BCL2L1, BCL2L11, BCL6, BCL9, BDNF, BECN1, BMF, BMI1, BMP1, BMP2, BMP4, BMP6, BMP7, BMPR1B, BMPR2, BNIP3L, BRAF, BRCA1, BSG, BTG1, BTG2, BTK, BTRC, CACNA1C, CADM1, CALCR, CAMK2D, CAPRIN1, CARM1, CASP3, CASP8, CASZ1, CAT, CAV1, CAV2, CBX3, CBX4, CBX7, CCKBR, CCL20, CCL26, CCL3, CCL7, CCN1, CCN2, CCNA2, CCND1, CCND2, CCNE1, CCNE2, CCNT2, CCR7, CD151, CD274, CD276, CD44, CD82, CD93, CD99, CDC14A, CDC25A, CDC25B, CDC27, CDC34, CDC42, CDC7, CDH1, CDH2, CDH5, CDK2, CDK2AP1, CDK4, CDK6, CDK7, CDK8, CDK9, CDKN1A, CDKN1B, CDKN1C, CDKN2A, CDKN2B, CEACAM6, CEBPB, CEMIP2, CENPF, CFTR, CHEK1, CHGA, CHL1, CHORDC1, CHRM1, CHUK, CLCN3, CLDN1, CLOCK, CLU, CNOT6, COL10A1, COL15A1, COL1A1, COL1A2, COL21A1, COL3A1, COL4A1, COL4A2, COL5A2, COL5A3, COL7A1, COPS6, COPS8, CPEB1, CPEB3, CPEB4, CREB1, CREB5, CRK, CRKL, CSF1, CSF1R, CSMD1, CSNK2A1, CTDSP2, CTHRC1, CTNNB1, CTNNBIP1, CTNND1, CXCL10, CXCL12, CXCL2, CXCR2, CXCR4, CXCR6, CYB5A, CYBB, CYLD, CYP19A1, CYP2B6, CYP2C19, CYP2C8, CYP2C9, DAB2IP, DAPK1, DAXX, DDAH1, DDIT4, DDX6, DERL1, DHFR, DICER1, DKK1, DKK2, DKK3, DLL4, DMTF1, DNAJA4, DNAJB11, DNM1L, DNMT1, DNMT3A, DNMT3B, DOCK4, DOCK5, DOCK7, DSC2, DTL, DTNB, DUSP1, DUSP10, DUSP2, DYRK2, E2F1, E2F2, E2F6, ECT2, EED, EGFL7, EGFR, EGLN1, EGR1, EIF2S1, EIF4A2, EIF5A2, ELAVL1, ELF4, ELN, EPB41L3, EPHA2, EPHA4, ERBB2, ERBB3, ERG, ERRFI1, ESR1, ESR2, ETS1, EWSR1, EYA1, EYA2, EZH2, FASLG, FASN, FBN1, FBXO11, FBXW7, FGA, FGB, FGF2, FGF7, FGFR3, FGG, FH, FHIT, FIS1, FLT1, FMOD, FMR1, FN1, FNDC3B, FOS, FOXA2, FOXD1, FOXJ2, FOXL2, FOXO1, FOXO3, FOXO4, FRAT2, FSCN1, FSTL1, FUT4, FXN, FZD4, FZD5, FZD6, G6PC1, GAB2, GABARAPL1, GADD45A, GALNT7, GAP43, GAS1, GATA3, GATA4, GDF5, GJA1, GLUL, GNAI2, GP1BA, GPR78, GPR85, GPS1, GPX2, GRN, GRSF1, GSK3B, HAND2, HAS2, HAX1, HBP1, HDAC4, HDAC6, HGF, HIF1A, HIVEP1, HK2, HLA-G, HMGA1, HMGA2, HMGB1, HMGCR, HNF4A, HNF4G, HNRNPK, HOXA1, HOXA9, HOXB3, HOXD10, HPGD, HRAS, HSP90AA1, HSP90B1, HSPA1B, HSPA4, HSPA5, HTATIP2, HTR2C, HYCC1, ICAM1, ICOSLG, IDH1, IER2, IFNAR1, IFNG, IGF1, IGF1R, IGF2, IGF2BP1, IGFBP1, IGFBP2, IKBKB, IL10RA, IL11, IL12A, IL12RB2, IL13, IL13RA1, IL1A, IL1B, IL1RAPL1, IL2, IL21R, IL32, IL6, ILK, INO80, IRAK1, IRF5, IRS1, IRS2, ISCU, ITGA11, ITGA3, ITGA5, ITGA6, ITGAV, ITGB1, ITGB3, ITGB4, ITGB8, JAG1, JAK1, JAK2, JMY, KAT2B, KDM2A, KDM5B, KDR, KEAP1, KIF1B, KL, KLF4, KLF5, KLF6, KLF9, KLK10, KLK6, KPNA2, KPNB1, KRAS, KREMEN2, LAMC1, LAMC2, LARP1, LASP1, LATS2, LDHA, LGALS1, LGALS9, LIF, LIMK1, LIMS1, LIN28A, LIN28B, LLGL1, LMO2, LOX, LOXL2, LOXL4, LPL, LRP6, LRRC8A, LRRFIP1, MACC1, MAFB, MAOA, MAP1A, MAP2K3, MAP2K4, MAP3K2, MAP3K4, MAP3K5, MAP3K7, MAP3K8, MAP3K9, MAP4K4, MAPK1, MAPK7, MAPK8IP1, MAPRE1, MARCKS, MBNL1, MBNL2, MBNL3, MCL1, MDM2, MDM4, MECOM, MECP2, MEF2C, MEIS1, MEN1, MEOX2, MERTK, MET, MIEN1, MITF, MLH1, MMP13, MMP14, MMP15, MMP2, MMP24, MMP7, MMP9, MN1, MPL, MSH2, MSH6, MSLN, MT-CO2, MT-CYB, MTA1, MTAP, MTDH, MTHFD1, MTHFR, MTOR, MTTP, MUC1, MYB, MYC, MYCBP, MYCN, MYD88, MYH9, MYL9, MYO6, N4BP1, NAMPT, NASP, NAV3, NCAM1, NCAPG, NCOA1, NCOA3, NCOR2, NCSTN, NDST1, NEDD4L, NET1, NEUROD1, NEUROG1, NF1, NF2, NFATC1, NFATC3, NFE2L2, NFIA, NFIB, NFIX, NFKB1, NFKB2, NFKBIA, NID1, NKD1, NKIRAS2, NKRF, NLK, NLRP3, NMI, NOD2, NODAL, NOTCH1, NOTCH2, NOVA1, NR1I2, NR2C2, NRAS, NRP1, NSUN5, NT5E, NTF3, NTRK2, NTRK3, OSBPL8, OXTR, P2RX7, PA2G4, PAK1, PAK4, PAK5, PARP1, PATZ1, PAX6, PBX3, PBXIP1, PCBP1, PCGF2, PCK1, PDCD10, PDCD4, PDE4A, PDE4B, PDGFA, PDGFB, PDGFC, PDGFRA, PDGFRB, PDIA3, PDPN, PER1, PGR, PHLDB2, PHLPP1, PHLPP2, PIAS3, PIEZO1, PIK3CA, PIK3CB, PIK3CD, PIK3CG, PIK3R1, PIK3R2, PIK3R3, PIM1, PITPNC1, PKLR, PKM, PLA2G4B, PLAG1, PLAT, PLK1, PLK2, PLOD2, PLOD3, PMAIP1, POLR3G, POSTN, PPARA, PPIC, PPIF, PPM1B, PPM1D, PPM1K, PPP1R13B, PPP1R14C, PRDM1, PREX2, PRKAB1, PRKCE, PRMT5, PRRT2, PSMD9, PTBP2, PTEN, PTGER4, PTGS2, PTMS, PTPN14, PTPN7, PTTG1, PURA, PXDN, QKI, RAB23, RAB38, RAB40C, RAB5A, RAB5B, RAC1, RAD51, RAN, RAP1B, RARB, RASA1, RASAL2, RASGRP1, RAVER2, RAX, RB1, RBMXL1, RCC2, RCOR1, RECK, REG4, RELA, REPIN1, REST, RET, REV3L, RFX6, RFX7, RGS17, RGS2, RGS3, RHO, RHOA, RHOB, RHOU, RIGI, RNASEL, RNF43, ROBO1, ROCK1, ROCK2, RORA, RPA1, RPS6KA3, RPS6KA5, RPS7, RREB1, RRM2, RSRC1, RTN4, RUNX1, RUNX2, RUNX3, S100B, S1PR1, SACK1F, SALL4, SAPCD2, SART3, SATB1, SCAI, SCARB1, SDC1, SEMA3A, SEMA4C, SEPTIN7, SERPINB5, SERPINB9, SERPINE1, SERPINH1, SERPINI1, SETD2, SETDB1, SFPQ, SFRP1, SFRP2, SH3GL2, SIAH1, SIRT1, SIRT2, SIRT3, SIX1, SKP2, SLC15A1, SLC16A2, SLC22A7, SLC2A1, SLC2A4, SLC45A3, SLC7A5, SLC7A6, SMAD1, SMAD2, SMAD3, SMAD4, SMAD7, SMARCA2, SMARCA4, SMARCA5, SMC1A, SMN1, SMO, SNAI1, SNAI2, SNAI3, SNAP25, SNCG, SND1, SNIP1, SOCS1, SOCS3, SOCS6, SOD2, SOD3, SOX17, SOX2, SOX4, SOX5, SOX9, SP1, SP3, SPARC, SPRED1, SPRY2, SRC, SRCIN1, SRF, SRGAP2, SRSF1, SRSF10, SSX2IP, ST8SIA4, STAT1, STAT3, STAT5A, STAT5B, STAT6, STK11, STMN1, STUB1, SUFU, SYK, TAB1, TAB3, TACC1, TACC3, TAL1, TAP1, TARBP1, TBX21, TCEAL1, TCF21, TCF4, TCF7, TCL1A, TDG, TEK, TERT, TET1, TET2, TET3, TFAM, TFAP2C, TFCP2, TFEB, TFRC, TGFB1, TGFB2, TGFB3, TGFBI, TGFBR1, TGFBR2, TGFBR3, TGIF1, TGIF2, THBS1, THRB, TIAM1, TICAM2, TIMP2, TIMP3, TLR2, TLR3, TLR4, TM9SF3, TMC7, TMED7, TNF, TNFAIP1, TNFAIP3, TNFRSF10B, TNFSF10, TNRC6A, TOM1, TOPORS, TOX, TP53, TP53BP2, TP63, TPM1, TRA2B, TRAF3, TRAF3IP2, TRAF4, TRAF5, TRAF7, TRIM68, TRIM71, TSC1, TSPYL2, TTN, TUBB4B, TUG1, TUSC2, TWF1, TWIST1, TXNRD2, TYR, UBE2I, UBE2N, UBE2Q1, UBE3C, UBR5, UCP2, UHRF1, UHRF2, ULK2, USF2, USP4, USP9X, UVRAG, VAV2, VCAM1, VDAC1, VEGFA, VEGFC, VEZT, VHL, VIM, WDR4, WEE1, WIF1, WNT1, WNT10B, WNT3A, WNT4, WNT5A, WWP1, XBP1, XIAP, YAP1, YBX3, YOD1, ZBTB18, ZEB1, ZEB2, ZFP36, ZHX1
